Source: Rummagene, which extracts columns of genes from supplementary tables. Genes are given as human symbols even where the study used another organism, and not in the table's order.

Genes (10): A2M B2M CCL17 IL18 IL5 IL6 IL7 TNC TNF TPO
Column: v1.xml-Table_2-Protein

Paper: PMC13270984
